Paper: PMC11952516
Source: Rummagene, which extracts columns of genes from supplementary tables. Genes are given as human symbols even where the study used another organism, and not in the table's order.

Column: media-7.xlsx-Table_S5_Ion_Ratios-Protein_Name
Genes (35): A1BG, AHSG, AMBP, APOA1, APOA2, APOA4, APOB, APOC1, APOC2, APOC3, APOE, APOL1, AZGP1, C1R, C1S, C4BPA, CFB, CRP, ERVMER34-1, ITIH1, ITIH2, ITIH4, KLKB1, LUM, MRS2, ORM1, PRDX2, SCN2A, SERPINA1, SERPINA3, SERPINF2, SHBG, SLC25A6, THRB, VWF
